Paper: PMC7181686
Source: Rummagene, which extracts columns of genes from supplementary tables. Genes are given as human symbols even where the study used another organism, and not in the table's order.

Column: 41467_2020_15816_MOESM4_ESM.xlsx-figure2a-Gene
Genes (5): CFD SKAP1 FRMD4B IGFBP7 PDE3B
